Paper: PMC10970871
Source: Rummagene, which extracts columns of genes from supplementary tables. Genes are given as human symbols even where the study used another organism, and not in the table's order.

Column: ijms-25-03464.nxml-Table_1-Gene
Genes (5): CYBB, ERBB2, NOX1, NOX4, DUOX1
